Paper: PMC10611836
Source: Rummagene, which extracts columns of genes from supplementary tables. Genes are given as human symbols even where the study used another organism, and not in the table's order.

Column: 11356_2023_29947_MOESM1_ESM.docx-0-Sample_No_on_Aspergillus_-_Selective_screening_kit
Caption: (DOCX 14 kb)
Genes (16): ACKR2, ARHGEF15, C2, C3, C4A, C5, C6, C7, CD80, F5, MAB21L3, NDUFA2, PLEKHM1, SEMA4D, TWF1, UBA7
